Paper: PMC12487255
Gene lists read by software from the paper's tables and supplementary files (Rummagene). Names were converted to human gene symbols, whatever the organism studied; row order is not kept.

Column: 12967_2025_7042_MOESM1_ESM.docx-0-Gene_Name
Genes (276): RASD1, IFT43, RARB, SMAD2, KCNK3, FABP5, KLF4, EFNB3, CDKN2A, GIP, ERN1, LPL, CEBPD, GIPR, PLEKHB1, SPRR1A, PDLIM1, EFEMP1, GJC3, MTOR, PDGFRA, TICAM2, RTN3, VAMP2, MAPK3, LILRB3, NRSN1, IGF1R, FCGR3A, MPZ, NGFR, NDST1, NDE1, TLR4, KIF3C, SPDYA, ULK1, STAT3, IL1B, ACKR3, SMAD1, CASP6, MOG, SOCS3, MDM2, LRP2, NTRK2, CLU, PLAUR, VAV3, GFAP, CADM1, BAX, CHL1, BRAF, GRIA3, ADM, CAV1, SET, STK25, MAPK14, FAM168B, GFRA3, FLRT3, AKAP12, ITGB4, EP300, TTR, APOE, SDC1, CEBPB, BCAN, NTF3, TRIM71, MYT1, ERBB4, PTEN, DOCK3, TNFRSF12A, SKP2, MAPK1, DIXDC1, TNFRSF19, ICAM1, VAMP3, PAX6, ZBP1, AKT2, IL6, NFIL3, SOX17, GPC1, TLR2, SLIT2, ROBO2, SLIT3, SIRT1, STX12, APOA5, CDH4, TNC, GORAB, NEUROD6, MAPK10, FGF2, ARTN, APOA1, NRG1, ITGA7, POSTN, EPHB3, CALCB, CDH2, FLOT2, SPTAN1, ZDHHC23, MYCBP2, CREBBP, SCN9A, GSK3B, RELN, CDKN1A, GAP43, MCAM, AKT1, C6, MICAL3, KLF9, REG3G, CASP2, HNRNPK, B4GALT1, REG3A, PALLD, SKIL, VAV2, NRTN, ELAVL4, L1CAM, NOTCH1, WNT3A, CCL13, B4GALT5, NEUROD1, NEFL, SEMA4D, MAP1B, MMP2, RIT1, PPARGC1A, ERBB2, THY1, CNTN1, SYP, NTF4, PRPH, ROCK1, PLCD1, TSPO, PIK3R1, NEU3, SEMA3A, NCAM1, PLAT, GAL, MT3, MT1A, CEND1, ARG1, RAPGEF3, EGFR, FN1, ITGA4, SPP1, APOD, GIPC1, TGIF1, NEFH, TP63, MAG, NINJ1, CALU, CDKN1B, SHH, MMP9, APOA4, JPT1, SPAST, CRABP2, FOXO3, PTPRZ1, IGF1, CHST3, RTN4, CTNNB1, UBE2B, NCAN, MICAL2, SOX11, SEMA7A, TUBA1C, AGER, RGMA, ITGA6, DHFR, ERBB3, TGFB1, IFRD1, FCGR3B, IFNG, RET, VCAN, VEGFA, FGFR1, PXDN, SLC12A2, ITGB1, TP53, IL17A, ATF3, MICAL1, KAT2B, LGALS1, PTPRS, PROK2, MDK, OCM, NTN1, PPARG, TF, SLIT1, LGALS3, HDAC5, MAP3K12, HDAC6, LRP1, FERMT1, EPHA4, GJB1, MBP, NDRG1, AKR1B1, CIT, RNH1, MYO5A, NGF, CRYBB2, TLR3, BDNF, DPYSL2, ST8SIA4, SMO, NRP1, PSAP, PXN, RTN4R, ID2, BCL2, PMP22, RHO, NDEL1, RHOA, LIF, NRP2, CARTPT, ROCK2, EPOR, CSPG4, RAC1, IL17RD, GDNF, P2RY2, GHRL, TRPC4, GATA6, MATN2

Column: 12967_2025_7042_MOESM1_ESM.docx-1-Unnamed_1
Genes (41): CREB1, PLG, HDAC4, HDAC1, TGFA, VIM, CYP26A1, HGF, CXCL12, SRC, HDAC8, CYP7A1, DMD, ASCL1, CASP8, CYP27A1, CD9, HIF1A, RPS6KB1, PAX3, NREP, GADD45B, CASP3, IGF2, CYP3A4, UTRN, CDK4, CXCR4, HDAC2, DCN, PAX2, MYC, CYP27B1, PAX7, SPARC, ITGAV, LAMB2, NES, IL7, CD44, HDAC3

Column: 12967_2025_7042_MOESM1_ESM.docx-2-Gene_Name
Genes (25): LAMB2, DHFR, APOD, TSPO, MAG, CHL1, LRP1, TNC, PTEN, MAP1B, NEFL, NREP, APOA1, NDEL1, PTPRS, RTN4R, APOA4, BCL2, GAP43, MMP2, IGF1R, EPHA4, SPP1, BRAF, RGMA

Column: 12967_2025_7042_MOESM1_ESM.docx-3-Gene_Name
Genes (26): CLU, CTNNB1, PTPRZ1, SOX11, MAG, MDK, PPARG, HDAC2, HDAC1, ASCL1, MTOR, OLIG2, PTEN, NOTCH1, ERBB2, NRG1, TRPC4, TGFB1, SHH, PAX6, NTRK2, CD9, B4GALT5, CNTN1, CXCR4, TLR2

Column: 12967_2025_7042_MOESM1_ESM.docx-4-Gene_Name
Genes (24): ERBB2, PPARG, CNTN1, CD9, NOTCH1, ASCL1, PTPRZ1, CLU, MTOR, CXCR4, PAX6, TGFB1, MDK, SHH, MAG, HDAC2, CTNNB1, SOX11, HDAC1, NRG1, TLR2, NTRK2, OLIG2, PTEN

Column: 12967_2025_7042_MOESM1_ESM.docx-5-Gene_Name
Genes (20): APOD, SPP1, APOA1, RTN4R, PTEN, MMP2, LRP1, EPHA4, NEFL, CHL1, MAG, RGMA, APOA4, IGF1R, PTPRS, NDEL1, GAP43, BRAF, MAP1B, TSPO
